Paper: PMC11951296
Gene lists read by software from the paper's tables and supplementary files (Rummagene). Names were converted to human gene symbols, whatever the organism studied; row order is not kept.

Column: SC-016-D5SC00834D-s006.pdf-28-ATC; SC-016-D5SC00834D-s006.pdf-30-ATC; SC-016-D5SC00834D-s006.pdf-32-ATC; SC-016-D5SC00834D-s006.pdf-34-ATC
Genes (15): CGA GGCT GUCY2C TGM2 SFXN1 GCA TSHZ1 GLS FBN2 GAA ITGA2B TBX1 ATM PCYT1A AGA

Column: SC-016-D5SC00834D-s006.pdf-36-TGC
Genes (14): FBN2 ATM ITGA2B GCA SFXN1 GLS GGCT AGA TSHZ1 PCYT1A GAA TBX1 GUCY2C CGA
